Paper: PMC8261504 (part 169 of 183)
Source: Rummagene, which extracts columns of genes from supplementary tables. Genes are given as human symbols even where the study used another organism, and not in the table's order.

Column: ADVS-8-2101458-s006.xlsx-S_Table_8_1_TCGA-Unnamed_603
Caption: Supporting Table 8.1  Click here for additional data file
Genes (95): ABI1, ALDH2, ALG9, AMMECR1L, ARHGAP9, ASPH, ATP8A2, BRCA1, C2orf69, CAMK1D, CARD10, CASP2, CASP6, CDCA7, CEBPD, CENPM, CEP72, CEP95, CHRNB2, CLINT1, COL11A1, COL1A1, COL21A1, CSF2RB, CUL5, CXCL1, DHX29, DNAAF1, ETFA, FAF1, FHIT, FKBP15, FTO, FUCA1, FXYD3, GGTLC2, GNG2, GNPNAT1, GPN1, GPX7, GXYLT1, HBP1, HEBP1, HIVEP3, HNRNPA0, IFIT1, IL12A, IL36G, INO80E, JUN, KIRREL3, LGALSL, LINGO3, LMO2, LRIF1, MCL1, MFSD1, MMP13, MYBPC1, MYLK, NAA11, NAGA, NAGPA, NKTR, NKX2-6, NOP14, NPR3, PABPC4, PELI2, PKP2, PLK1, POU3F4, PRKAA2, PSMD8, PUM1, RAN, RGS9BP, RNF175, RYR1, SELENOV, SLC46A1, SLCO4A1, SORT1, SPHK1, TAL1, TM6SF1, TMEM67, TOM1L1, TRIO, TXLNG, VDAC3, ZC2HC1A, ZNF195, ZNF560, ZNF655

Column: ADVS-8-2101458-s006.xlsx-S_Table_8_1_TCGA-Unnamed_604
Caption: Supporting Table 8.1  Click here for additional data file
Genes (95): AP2A1, APH1A, ARL4A, ASCL2, ATG16L1, BAD, BCAR3, BNIP1, CAMKK2, CBX1, CLDN1, CPQ, DGCR2, DHRS9, DMD, DNAJC25, DNAJC9, DSP, EDN1, EMB, EVI2A, FADS1, FAM53B, FAT1, FBLN1, FCRLA, FRAT1, FSAF1, GATA3, GOLPH3L, GON4L, HAS2, HIPK3, IGF2BP2, IL12B, ITGA9, KLK5, KY, LLPH, LNPEP, MFHAS1, MMP14, MROH1, MSH6, MYO1B, NAPA, NCBP2, NCKAP1L, NDUFA1, NIPAL1, NME7, NT5C1A, NUP62, OGA, OTUD7A, PCNT, PDE11A, PDHA1, PELI1, PITX1, POMC, PRDM12, PRLR, PRXL2B, PUS3, RAB11FIP2, RAPGEF2, RBPJ, REV3L, ROS1, RRM2, RYBP, SC5D, SMYD5, STX10, TARS3, TCERG1, TFEC, TIMP2, TIMP4, TMED7, TMEM245, TRIM33, TUBB4B, TUFM, UQCRB, USP16, UTP6, WAC, WARS1, WDR38, WEE1, WFDC1, ZNF106, ZNF326

Column: ADVS-8-2101458-s006.xlsx-S_Table_8_1_TCGA-Unnamed_605
Caption: Supporting Table 8.1  Click here for additional data file
Genes (96): ACTB, ADAM8, ALDOC, ANKLE2, ARID4A, ARPC5, BRINP3, BUB1B, CACHD1, CARHSP1, CCK, CHRNE, COCH, COL6A2, CYTL1, DDX11, DLGAP4, DLST, DMAC1, DMRT2, DPYSL2, DUSP9, EED, EHBP1L1, FBXO4, FGD6, FGF17, FSCN1, GINS3, H1-4, H3C4, HCCS, HLA-DOB, IL13, IRF8, ISCA1, KCNB1, KCTD9, KIF22, KLHL21, LAGE3, LEO1, LMAN1, MAPK8, MED17, MED6, MITF, MMP15, MVP, MYBPH, NLN, NUDT4, OR10P1, OSR1, PAGR1, PBX3, PCNA, PHF10, PHYHIPL, PPBP, PRC1, PRDX4, PRLH, PSMA3, PSMD11, PTGFR, PWP2, SAT1, SCNN1G, SDC4, SLC44A3, SLC5A6, SLC9A1, SLPI, SNRNP70, SNX5, SREBF2, SRSF11, SULT2B1, TARBP1, TEFM, THEMIS, TMEM82, TOMM40L, TOP1, TP53I3, TTC14, TTC21B, TTC3, TTLL4, TUBB3, UCN, VNN1, VPS25, ZBTB7B, ZNF593

Column: ADVS-8-2101458-s006.xlsx-S_Table_8_1_TCGA-Unnamed_606
Caption: Supporting Table 8.1  Click here for additional data file
Genes (96): ABCB11, ACTR6, ANTXR2, APEX1, ARL4A, ATL3, ATP1B1, AVP, BMP8B, BSN, C1QL3, CCDC121, CCDC15, CD34, CDC73, CDKN2A, CDKN3, CIP2A, CLCN6, CLK1, COQ3, COQ7, CTSV, DGKD, DOCK8, ELOC, ESAM, ETHE1, F2RL2, FOXC2, FYCO1, FYN, GAL, GOLGA8A, GOT1, HOXC6, IDI1, IFIT5, IFT56, IL15, ILF3, ITPR1, ITPRIPL2, KAT2A, KCTD11, KEAP1, KRT34, LAMA5, LDOC1, LSM2, MAB21L1, MAP4K4, MCU, METTL25B, MICA, MMP16, MRPL3, MSH6, NR3C1, NUSAP1, OR2B6, PALB2, PDGFB, PHKG1, PHTF2, PIF1, PIP5K1B, PPFIBP2, PSMD12, RAB33A, RAD17, RARS2, RFC1, RIMKLB, RPL22, RPL37, RPN1, SCN9A, SET, SLC25A12, SLC31A1, SOCS1, SRP9, SSBP1, SSX1, TAF8, TCF3, TEF, TMSB15A, TP53BP2, TRMT5, TXNDC12, UCHL5, USP6, WNK4, WNT3A

Column: ADVS-8-2101458-s006.xlsx-S_Table_8_1_TCGA-Unnamed_607
Caption: Supporting Table 8.1  Click here for additional data file
Genes (94): ACAD8, ADSL, ARF5, ARHGDIB, ARHGEF4, ARHGEF7, ATG3, AVPR1A, BARD1, C4BPB, C5, C8orf33, CARHSP1, CCDC3, CDK2AP1, CEBPD, CH25H, CITED2, CLP1, COBLL1, COL7A1, COX7C, CSF1R, CST3, DARS1, DBI, DCTN3, DIO1, EARS2, ENC1, ENO1, FCHO2, FOXG1, GLRB, GLRX, GON7, GOPC, HDIP1, IL16, ITGB1, ITPKB, KLHL7, KRAS, LCP1, LMNA, MCM3, MEIS1, MINDY2, MLXIP, MMP17, MRPL23, MT1B, MX2, NCDN, NEDD4, NUDT15, NXT1, OPN3, OXR1, PANK3, PATJ, PDHA1, PDLIM2, PHOX2B, PIP4K2B, PLXNA2, POU4F2, PPEF2, PPIC, PPP2R5E, PSMD13, PTGR3, RIPOR1, RPS24, RXFP3, SAMD8, SHC1, SHISA3, SLC26A6, SLC28A3, STEAP3, TBKBP1, TCF7L1, TDRD12, TEX261, TOMM40, TRIM69, TRIP13, UBN1, YME1L1, ZFPM1, ZNF230, ZNF544, ZNF593

Column: ADVS-8-2101458-s006.xlsx-S_Table_8_1_TCGA-Unnamed_608
Caption: Supporting Table 8.1  Click here for additional data file
Genes (96): ACTG1, ADCY9, ALG1, ALKBH5, AMIGO2, AMOTL2, ANAPC10, ANK3, AVPR1B, B2M, BAD, BCL2L15, BLOC1S6, CA6, CASP4, CCDC6, CCK, CCT5, CDH7, CDK20, CEBPB, CLDN14, COG5, DBR1, DEPTOR, DICER1, DRAM2, DUSP23, ELAVL2, ENTREP3, EPB41L4A, EPS8, GART, GEMIN6, GGT1, GPR12, HIPK3, HMG20A, HNRNPUL2, HRK, HS3ST5, IL10RA, IL11, IL17A, IRAK1, KIFBP, LGI3, LHFPL2, METTL8, MID1IP1, MMP19, MORC3, MRPL39, NGLY1, NREP, PDE1A, PENK, PFDN6, PHB2, PHYHD1, PIGF, POU2AF1, PRDM16, PTPRN2, RAD51AP1, RAD54L, RASA3, RBM39, RDM1, REST, RFX5, RHBDD3, RNF11, SEC24D, SEC61A2, SEMA3C, SGK1, SGPL1, SHISAL1, SNX13, SNX5, SPDEF, SPEF1, SRCIN1, SRSF11, TAOK2, TAX1BP1, TGDS, TLR3, TM6SF1, TMEM109, TMEM41A, UBE4A, UPP1, ZNF276, ZNHIT3

Column: ADVS-8-2101458-s006.xlsx-S_Table_8_1_TCGA-Unnamed_609
Caption: Supporting Table 8.1  Click here for additional data file
Genes (96): ADAM10, AK4, AKR1B10, ALCAM, ARF4, ARFIP1, ATP2A2, ATPSCKMT, BIRC3, C1QTNF1, C3orf80, CBX3, CEBPZ, CEP57L1, CGA, CHAC1, CHEK1, COL27A1, CPQ, CRAMP1, CSNK1A1, DDX56, DHX15, DPAGT1, DRD3, DYNC1LI1, E2F2, EARS2, FBN2, FECH, FEM1B, FGF9, GNA13, GPR162, GUCY1A1, GYPC, HNRNPK, HPGD, IFRD1, IGBP1, IL17B, ITGA6, ITPR3, KCNQ5, KCP, KCTD20, KIF11, LAMA4, LBR, LEAP2, LYSMD3, MAN1A1, MAP3K1, MBOAT2, MMP2, MTAP, MTOR, MTRF1, MYL12A, MYO6, NCS1, NEU1, NFIA, NOLC1, NPPC, OR10V1, P3H1, PDE2A, PHEX, PHTF2, PLAU, POLR3A, PPY, PSEN1, PSME1, RABEP1, RBBP6, RGS11, SEC61A2, SEMA6D, SEMA7A, SESN1, SLC11A2, SLC7A6, SLC9A6, SORBS3, SPMIP9, SPRED1, ST3GAL2, SUPT4H1, TBC1D5, TBC1D8B, TEFM, TLK1, TTC39C, YIPF1

Column: ADVS-8-2101458-s006.xlsx-S_Table_8_1_TCGA-Unnamed_610
Caption: Supporting Table 8.1  Click here for additional data file
Genes (93): ABHD2, ACVR1, ADAM10, ALMS1, ANKRD39, APPBP2, ATOH8, ATP6V0A1, AVPR2, BDH1, BLOC1S2, BRCA1, BUB1, CA2, CELF2, CIT, CKLF, CNBP, CSPG4, DGKG, DISC1, DLGAP5, DMRT1, DPEP1, DRD5, EHF, EIF1AX, ELAPOR1, EPCAM, EVA1C, FAIM, GALC, GALNT10, GEM, GGACT, GPRC5B, GPSM1, HPRT1, HS1BP3, ID2, IFIH1, IL17C, IRS2, ITIH5, JKAMP, KLK6, LIPG, MAFB, MCRS1, MED21, MMP20, MNS1, MPV17, MYH9, NHP2, NPAS3, NR4A3, PALS1, PCNA, PCSK5, PNPT1, POP4, POU3F3, PPP2R2C, PRR11, PSME2, PTMA, PTPN13, QRICH1, RAB28, RAI1, RAN, RET, RPL13, RPP30, RPUSD1, SERPINB5, SERPINF1, SLC27A2, SLC7A5, SMAGP, STAM, TBK1, TRMT10C, TSC2, TSC22D1, TSHR, U2SURP, USP1, USP36, WNT16, ZNF43, ZRSR2

Column: ADVS-8-2101458-s006.xlsx-S_Table_8_1_TCGA-Unnamed_611
Caption: Supporting Table 8.1  Click here for additional data file
Genes (92): ACKR1, AMIGO2, AP1G2, ARHGAP28, ARHGEF28, ARHGEF3, ASIC2, C1QTNF8, CACTIN, CALU, CBLB, CBR3, CCDC88A, CDKN1A, CENPM, CHEK1, CRB3, CYP26A1, DBR1, DCTN6, DGKA, DHODH, EARS2, EBNA1BP2, EEF1D, ELMOD1, EXT1, FASTKD2, GBP4, GNA14, GNL1, HAUS4, HMCN1, IL17D, IMMT, INCENP, ITIH5, KCNC1, KIF20A, KIZ, KLC1, KLC4, KRT75, LGALS3, MAGED1, MAP3K1, MAP4K4, MCOLN3, MMP11, MMP21, MTOR, NADK2, NFIC, NIP7, NTPCR, NXT2, PARG, PDE2A, PDE3A, PLCB4, PLEKHA2, POLR3A, PPP1R3F, PPP2R5C, PSG6, PTAFR, PUS1, RAD51, RAG1, RER1, RIDA, RNF17, RPTOR, RUFY1, SGO2, SLC1A4, SLC7A6, SLITRK1, SOX12, SPATA2, THOC2, TJP1, TMEM80, TMOD2, TSPAN8, TTC32, TYMS, UBXN7, VASP, VCL, ZBTB3, ZNF367

Column: ADVS-8-2101458-s006.xlsx-S_Table_8_1_TCGA-Unnamed_612
Caption: Supporting Table 8.1  Click here for additional data file
Genes (94): AHCTF1, ALOX12, AMELX, ANKRD46, ANKS6, APEX1, API5, ARHGAP31, ATP4A, AZIN1, BLOC1S4, C11orf24, C14orf119, CASKIN1, CDH11, CENPL, CHDH, CLDN14, CYP26C1, D2HGDH, EFNB3, EFS, EIF6, EPHA2, FAM43A, FFAR4, FOSB, FXN, GMCL1, GNA12, GPR31, HCN1, HIKESHI, HOXA5, HOXB3, IBSP, IFT122, IL17F, KCTD2, KIAA1671, KIF5C, KPNB1, KYNU, LCORL, LDHA, LHX2, LIPG, LMBR1L, LRP12, MAPRE2, MBD3L2, MMP23B, MOGS, MRPL28, NFS1, NR1D2, NT5C2, PDE3B, PIGB, PLOD3, PPM1M, PRKCA, PSMD1, PTEN, PTGER4, RFC1, RGS2, ROR1, RPA3, SAE1, SCD, SLC1A4, SLC30A10, SORCS3, SPNS3, SRXN1, STARD8, TDG, TENM1, TFF2, THADA, TKFC, TNFSF10, TPCN1, TSPO, TUBA1C, UBE2B, VIL1, VIM, WARS1, ZHX3, ZNF23, ZNF7, ZNF770

Column: ADVS-8-2101458-s006.xlsx-S_Table_8_1_TCGA-Unnamed_613
Caption: Supporting Table 8.1  Click here for additional data file
Genes (95): ABCA3, ABCB10, AEBP2, AGO4, ANKRD13B, AQR, ARHGEF3, AURKB, BRD8, CAMKK1, CCDC136, CCDC80, CCND2, CD1C, CDH18, CFL1, CHM, CNOT6L, COL4A3, COQ4, CXADR, CXCL2, DCTN3, DNM2, DPYSL3, DUOX1, EPRS1, FRMD4A, GAK, GCOM1, GJB2, GNB1, GOLGA4, HNRNPA2B1, HOXB1, HSPB1, IL18, INIP, ISYNA1, KBTBD8, KDM7A, KIN, LAMP5, LARP4, LOXL2, LTK, MACROD2, MAP1B, MATR3, MAVS, METTL4, METTL8, MKLN1, MMP24, MSI2, MTHFD2L, MVD, NDUFS8, NLN, NRSN2, NUFIP1, PDE4B, PEG3, PNMA1, PPM1J, PPP4R2, PRKCB, PRRG1, PSMD10, RDH11, RFC3, RFX5, SCLY, SLC16A1, SLC27A4, SLC33A1, SLC35E3, SLC38A2, SMAD7, SORD, STOM, TAB1, TECPR2, TGFBI, TM7SF2, TMEM126B, TMEM50B, TREX1, TROAP, TTLL4, TUBA4A, UBASH3B, ULK1, UNC5B, ZNF652

Column: ADVS-8-2101458-s006.xlsx-S_Table_8_1_TCGA-Unnamed_614
Caption: Supporting Table 8.1  Click here for additional data file
Genes (90): ABL2, ACIN1, ACTR1A, ADRA1A, AGAP1, AGPAT5, ANAPC10, ATIC, BLTP1, BUB1, CASQ1, CCNC, CEMP1, CENPI, CENPQ, CEP57, CNOT4, COPS5, CORO1B, CRLS1, CSNK1G1, CXADR, DHX37, DPYSL4, DSG2, ELK3, EPPK1, FKBP7, FYRD1, GTPBP10, HMOX2, HOXC5, HOXD12, IGFBP5, IGLL1, IL19, IPO4, KCNB1, KCNE4, KIF18B, KRTDAP, LAPTM4A, LZTFL1, MBNL2, MDH1, MINDY2, MMP25, MRPS25, NCOA6, NHP2, NLK, NOSTRIN, NPTX1, OTUB1, PABPC1, PAK3, PDE4C, PDGFRB, PITPNA, PLCH1, PLEKHA8, PRAC1, PRCC, PRELP, PRKCD, PSAT1, PSD3, PSMB3, PTDSS1, PTPN1, RANBP3, RPA2, SAP30L, SLC35F6, SNX4, SPATA2, SSTR2, STAM, SYT1, TM6SF1, TMSB10, TMX1, TRA2A, TSKU, TTK, VLDLR, ZMIZ2, ZNF134, ZNF273, ZNF503

Column: ADVS-8-2101458-s006.xlsx-S_Table_8_1_TCGA-Unnamed_615
Caption: Supporting Table 8.1  Click here for additional data file
Genes (93): ACTR3C, ACVR2B, ANKMY2, ARFIP2, ATAD2, ATF7IP, CBX6, CCNB2, CEP76, CHUK, CILK1, CKS2, CYB561, CYBRD1, CYFIP1, DSP, EHD4, EIF5, EMC7, ERLIN1, FHL2, FLRT2, HAND1, HOMER1, HOXB2, IL1A, INPP5A, INSM2, IVD, JUN, KCNK6, KEAP1, KIAA1217, KIFAP3, LSM14A, LYNX1, LYSMD3, MAPK8, MDH1, MEF2A, MEFV, MGST1, MICAL2, MMP26, MOB3B, MRTFA, MYBBP1A, MYO5B, N4BP2L1, NELL2, NFATC3, NPC2, OSBPL6, OXA1L, P4HB, PCDH20, PDE4D, PFKP, PHLPP1, PLK4, PLOD1, PNPLA2, PRKCE, PSMA4, PSMG4, PTPN2, RAB11FIP5, RBL2, RNF141, RPTN, SAPCD1, SEC23IP, SELENOK, SETD9, SLC30A1, SMYD2, SPATA6, STAT1, STRADA, SUSD5, TAF15, TBL1XR1, TBL2, TGFBR2, TIMP3, TIPE1, TMED2, TMEM138, TMEM25, TRMT10A, TSC22D1, TSC22D2, ZC3HAV1

Column: ADVS-8-2101458-s006.xlsx-S_Table_8_1_TCGA-Unnamed_616
Caption: Supporting Table 8.1  Click here for additional data file
Genes (92): ABTB2, ACAP3, AK1, ANKIB1, ANP32A, ATP1A2, ATXN1, B3GNT2, BAP1, C5orf34, CASP8AP2, CBLB, CCNB2, CCND1, CCNG2, CDC123, CPQ, DCHS2, DEGS1, DEPDC1B, DNAJA1, EFNA1, EMSY, FSTL3, GATB, GSTM4, GSX1, HDGF, HGD, IGBP1, IL1B, IPO7, ISOC2, IYD, KRT19, LACTB, LCN2, LY6D, MAGOH, MAPK8, METTL17, MMP27, MNDA, MUC6, NBN, NFKBIA, NIFK, NOPCHAP1, NT5DC3, OLFM1, PDE7A, PHACTR2, PPP1R16B, PRKCG, PROCR, PTH1R, RAD23A, RASA1, RASL10A, RBKS, RGS14, SBF2, SFRP1, SLC1A5, SLC27A2, SLC38A2, SLC39A14, SMPDL3A, SNAI2, SPACA9, SPDL1, SPHK2, SPOCK3, SPTLC1, SRL, SRRM1, STK35, TMC7, TMCC1, TMEM101, TMEM147, TNS2, TRIB3, TUBB4A, U2SURP, UBE2E2, UBE2V2, UCP3, XBP1, ZC3H11A, ZC3H8, ZDHHC9

Column: ADVS-8-2101458-s006.xlsx-S_Table_8_1_TCGA-Unnamed_617
Caption: Supporting Table 8.1  Click here for additional data file
Genes (88): ABHD17C, ADAMTS15, ADRA2A, ARHGAP25, ARL14, ATP6V0A4, ATP6V1D, BGLAP, BTAF1, BTG3, BTN3A2, CACHD1, CAND2, CKS1B, COL1A1, CREB3L2, CSTF2, DOLK, DYSF, EBNA1BP2, ECHS1, EIF2S2, ENY2, ERBB4, ETNK1, FAM167A, FAM43B, FBXO5, FER, GAL3ST1, GALR2, GRAMD2B, GREM1, HUWE1, IL38, IMP3, ING3, IRAG2, ISLR, ITIH4, JPT1, KRI1, LAMB1, LGALS8, LNPEP, LRRC34, MAP3K8, MCM8, MDH2, MED8, MISP, MMP28, MRPS12, MYBL1, NAA38, PALM2AKAP2, PARG, PDE8A, PDK1, PFDN1, PNKP, PPAT, PPP1R3C, PRKCH, PRNP, PSMB5, PTBP3, PTPN6, PTS, RBBP8, RBL2, RECQL4, REST, REX1BD, RFTN1, SEC61A2, SLC5A2, SNX1, SPC25, SUN2, TAGLN, TCERG1, TRIM16, TRIP11, TUFT1, UBALD1, UBE2D3, UNC5A

Column: ADVS-8-2101458-s006.xlsx-S_Table_8_1_TCGA-Unnamed_618
Caption: Supporting Table 8.1  Click here for additional data file
Genes (92): AARD, ADCY6, ADIPOR2, AHDC1, AP1S2, ARHGAP5, C1orf74, C3orf22, CDKN2C, CEP55, CGAS, CHAC2, CKB, COQ10A, CRHR1, CRY2, CSTF1, CUEDC2, CUL4B, DGKQ, DMAC1, DUSP5, GATA4, GSS, GSTK1, HACD2, HNRNPK, HOGA1, HSPB8, IL36RN, IQCH, ITGB1, KDM4D, KIF14, KIF18B, KIF23, KLHDC8A, KLHL14, KRT16, LMNB1, LRP8, LRRC75B, MDFIC, MIS18A, MLST8, MMP3, MRPL40, MTMR11, MXRA7, NCBP1, NDUFAF8, NKX3-1, NOL6, NOTUM, NPPC, NUCB2, PARG, PATL1, PDCD1, PDE1B, PER1, PGS1, PIGK, PLAG1, PMVK, PPIP5K1, PPM1L, PRKCQ, PTPRC, RHOB, RIDA, RNF7, RPLP1, RTL8C, S100A14, S100A2, SASH1, SERPINB6, SOX4, STAT5B, TGFBR3, THOC5, TMEM161B, TOP2B, UBR7, UCHL5, VEGFA, WDR37, WDR6, YDJC, ZNF500, ZRANB2

Column: ADVS-8-2101458-s006.xlsx-S_Table_8_1_TCGA-Unnamed_619
Caption: Supporting Table 8.1  Click here for additional data file
Genes (90): ABCB10, AIFM1, APH1B, ASF1B, BKGD, BRIX1, CACNB3, CCDC93, CDC42, CELF2, CFAP45, CFHR5, CHRAC1, CLIP3, CLSTN1, CYB5R4, DAZAP1, DLGAP5, DRAM2, DTD2, EBNA1BP2, ELL, FGF18, FLNC, GNG12, H4C1, HDGF, HPCAL4, HSPD1, IKBIP, IL36A, KATNBL1, KIT, LARGE1, LRIG2, MARK3, MMP7, MUTYH, MYBL1, MYH9, MYLIP, NDRG1, NFIX, NKX2-6, NSMF, NUP37, P4HA1, PLAT, PLCE1, PLEKHA7, PLIN2, PLXNB3, PNPLA7, POU2F3, PPA1, PPP1CB, PPP6C, PRPF6, PVR, RAB21, RAB32, RAB44, RGS20, RPA1, RPL23, RPS19, RPS3, SASH1, SEH1L, SFI1, SGIP1, SH3BP2, SLC46A1, SLC7A10, SNAP29, SPDEF, SRSF7, SYNC, TEKT5, TENT4A, TIMP3, TMEM43, TMEM54, TPM4, TTLL5, TTPA, UBE3C, YWHAQ, ZCCHC9, ZNF446

Column: ADVS-8-2101458-s006.xlsx-S_Table_8_1_TCGA-Unnamed_620
Caption: Supporting Table 8.1  Click here for additional data file
Genes (90): ACACB, ACTA1, ACTB, APOE, APOL1, AQP9, ARMCX2, ATP6V1C1, BACH1, BAG1, BPTF, BRD2, C1orf35, CAV1, CDKN2AIP, CETN2, CHODL, CRISPLD2, CRYBA4, CTSS, CZIB, DAXX, DEK, ELF5, ELOC, EPHB1, EPSTI1, EZH1, FXR2, GABRB1, GOLGA6A, GON4L, GPR19, GPRC5A, GPS1, GRIK1, GTF2F1, H4C16, HBEGF, HCFC1R1, HOXB3, HSPBP1, IL37, IRS2, KCNA3, KCNK5, KDELR2, KITLG, KLF6, KRTAP3-2, LIAS, LRRC40, LTB4R2, MAPK4, MMP28, MMP8, MRPS18B, MYBL2, MYO5A, NAT9, NECTIN2, NQO2, NUDT13, PAX9, PDPK1, PHLDA2, PLK1, PLSCR1, PRDX6, RBMS1, RIOK3, RPP40, RS1, SEC23B, SEL1L3, SESN1, SH3BGRL2, SNTB2, SOCS1, SPCS3, ST6GALNAC3, STAP2, STEAP1, TMEM50A, TPD52, TSPAN5, TXNIP, ULBP2, ZDHHC6, ZNF410

Column: ADVS-8-2101458-s006.xlsx-S_Table_8_1_TCGA-Unnamed_621
Caption: Supporting Table 8.1  Click here for additional data file
Genes (90): ABCB10, ACACA, AP4B1, ASTN2, ATF7, ATP8B1, CBX3, CCL28, CCNE1, CDCA3, CDON, CFAP52, CIB1, CKAP5, CLNS1A, COL4A5, CREBL2, CYFIP2, DCTPP1, DDIAS, DDX6, DLG3, DNAJC12, DOK1, EFHD1, EID2B, EMP2, FARSB, FBXL6, FOXQ1, FUT4, GID8, GMNN, GNA11, GPR180, GPR65, GRB10, GSTM4, HAUS1, HEG1, HYKK, IL17RB, IL36B, INO80C, KCNN4, KDM5B, KIT, LGALS1, LMX1B, LRATD1, LTO1, LUZP1, MAPRE2, MMP9, NAA38, NECTIN3, NLRC4, OAS2, OBSL1, OXA1L, PA2G4, PCDH17, PDYN, PHLDB2, PI4K2B, PRM3, PSMC4, PTPN2, PTRH2, RAB38, RAB4B, RDH11, RHOG, RLF, RPL37, RRM2, RYBP, SF3A2, SLC22A7, SPRED3, ST7, STON1, TAGLN3, TOP3A, TRIM38, UNCX, WDR76, XPA, ZMAT1, ZNF438

Column: ADVS-8-2101458-s006.xlsx-S_Table_8_1_TCGA-Unnamed_622
Caption: Supporting Table 8.1  Click here for additional data file
Genes (88): AATF, ADCY6, ADD3, ATG4A, CCDC186, CD47, CDC123, CDH13, CENPU, CFAP20, CKB, CSNK1G3, CUL1, CYP1B1, DAP, DDB2, DDX27, DENND2D, DGAT2, DPY19L2, DRAP1, DUSP11, ECSIT, EDAR, EHD1, ENTREP3, ERBB3, FAABTP, FAR2, GHRL, GNAI3, GPNMB, GPR139, GPR6, GTF3C4, H2AC11, HNRNPF, IL36G, IMPDH1, INTS12, ITGA6, KRT79, L1CAM, LRATD2, LY6E, MPZL2, MRO, MRPL4, MYO10, MYO1C, NGF, NGLY1, NMT1, NPAS1, NPTX1, NREP, NSFL1C, NUDC, NUDCD2, OR2S2, PCDH7, PDK4, PHLDA1, PLXDC2, PPP2R1B, PRLR, PTEN, RAC1, RASGRP3, RPL6, RYBP, SEC61G, SLC25A36, SLCO2B1, SMARCAD1, SPARC, SRSF1, SYNCRIP, TIMCC, TIMM8A, TLE3, TMEM129, TOMM40, TSPAN12, UQCRB, VBP1, ZDHHC4, ZW10

Column: ADVS-8-2101458-s006.xlsx-S_Table_8_1_TCGA-Unnamed_623
Caption: Supporting Table 8.1  Click here for additional data file
Genes (91): ACOT8, ADAM17, ADAR, AP5S1, APPL2, ATP5PF, BNIP3L, BOLA1, C4orf46, CCDC186, CCNE2, CLEC7A, CREB3, CRYGD, CTSB, CUEDC1, CXCL1, CYB561A3, DBT, DDAH1, DNAJA3, EPHA5, EYA4, FAH, FOXO1, FRMD5, GLS, GNAI1, GNG13, GP2, H2AC6, HIF1A, HNRNPF, HNRNPR, HSPA14, HTR2C, IFRD1, IFT122, IL1RN, IRF2BP1, KRT23, LYPD1, MATR3, MIEF1, MIPEP, MSR1, NFIB, NIF3L1, NMUR2, NSG2, NT5E, NUDCD2, OGFOD1, PBXIP1, PIAS1, POSTN, PTGDR, PTGS1, RAB3IP, RABGEF1, RAC3, RAF1, RASD2, RNF185, RNF4, RPL27, RPS25, RPS29, RPS6KA4, SAMD3, SLC25A24, SORD, SPA17, SPRR3, STAG2, SYP, TBCEL, TCF12, TMEM190, TMEM94, TMSB15B, TPBG, TRAF5, TROAP, TSKS, TUBA1A, UBE2D3, UBE2O, UROD, WASF2, ZSCAN2

Column: ADVS-8-2101458-s006.xlsx-S_Table_8_1_TCGA-Unnamed_624
Caption: Supporting Table 8.1  Click here for additional data file
Genes (91): ACSM2B, AKAP5, ARHGAP15, BAIAP2, C1QA, C6orf141, CA1, CAST, CCDC47, CCND1, COQ5, CR1, DAXX, DHX38, DMAC1, DMRT2, EHD2, EIF4G2, EXTL3, FAM216A, FBXW2, FJX1, GLI4, GPD1L, GSX1, HINT1, HOXB6, HPN, HROB, HSD17B11, HSPD1, IL2, IMMT, IVNS1ABP, KATNA1, KCNN4, KCTD20, KLF6, LRRCC1, M6PR, MARCKS, MCTP2, MECP2, MOSPD3, MRE11, MS4A10, MT1F, MTCL2, NPIPB3, NTRK1, NTRK2, OGFOD2, OSTF1, PALMD, PBX2, PENK, PGBD3, PHC2, PLOD2, PLP2, PPIC, PPIL2, PSME3, PSRC1, PTPN4, PYY, RAB32, RANBP2, RFK, RPL31, S100B, SCGB2A2, SECTM1, SGPP1, SLC14A2, SMARCA2, SMC4, SMPD3, SNX31, SOCS3, SYK, TFB1M, TMED10, TRA2A, UBAP2, VBP1, VWA1, WDR75, WNK1, ZMAT2, ZNF280C

Column: ADVS-8-2101458-s006.xlsx-S_Table_8_1_TCGA-Unnamed_625
Caption: Supporting Table 8.1  Click here for additional data file
Genes (92): ACKR3, ACSM1, AGBL5, ANKRD18B, ANTXR2, ARID4B, BAG3, BRD8, BRPF3, BTBD10, C6orf89, CANT1, CEP43, CERS6, CHAF1A, CHMP1B, CHST15, COL4A5, CORIN, CORO2A, CTCF, DDX10, DLX2, DOCK5, EARS2, EVI2B, FCGR2A, FGF9, FKBP1B, GAL, GALNT12, GINM1, GINS1, GTPBP3, HLA-DPA1, HOXB13, IGF1R, IL20, KRCC1, KYNU, LY6K, MAGI2, MAPRE3, MATR3, MGLL, MGST3, MICB, MSI2, MTFR2, MTG1, MYO19, NMU, NR1D1, NUDT11, OR6A2, P4HA1, PF4, PLAAT3, PLET1, POLR1F, PPA1, PPM1M, PRLR, RAP1A, RPAIN, RRM1, SELENBP1, SLC10A6, SLC17A3, SLC29A2, SLC35A2, SMC3, SNN, SPAG5, STAT2, STAT5A, SYNE2, TEX2, TFF1, TFPT, TGFB2, TGFBR1, TMX1, TOP2A, TPPP, UNCX, UTP20, VPS4B, XRRA1, YTHDF3, ZEB2, ZNF148

Column: ADVS-8-2101458-s006.xlsx-S_Table_8_1_TCGA-Unnamed_626
Caption: Supporting Table 8.1  Click here for additional data file
Genes (92): ABCG4, ACAP2, ARC, BASP1, CASP8AP2, CCDC167, CCNG2, CCNT2, CDCA3, CNEP1R1, COCH, COL9A3, CTNNB1, CUL2, CYSLTR2, DICER1, DNAJA2, DPH7, DUSP5, DYNLRB2, EIF4E, EPN2, ERN2, FGG, FLAD1, FLVCR1, GALNT1, GNE, GSK3B, H2AC7, HLA-C, ICE1, ID1, IFI30, IL22, INHBB, ITGB1BP1, JAK2, KCNJ8, KCNV1, KIAA1755, KIF3A, KIRREL1, LLGL2, LOC389831, LPL, MCF2L, MDFIC, MRPL34, MTFP1, NCAPD2, NDUFA11, NFX1, NHERF1, NIPAL3, NUP153, OGFRL1, P4HA2, PDK3, PDPN, PFDN1, PGF, PIK3CA, PLS3, POLR1B, PPID, PRKCD, PRPF8, PSEN1, RAB6A, RAD52, RAP1B, RBM8A, RLN1, SCPEP1, SLC25A29, SLC25A4, SLC26A6, SORD, SPAG1, SYNPO, TBX2, TCTN1, TEC, TIMM50, TMEFF1, TXNRD1, UBE2T, UBL5, UBXN8, UROD, ZC2HC1A

Column: ADVS-8-2101458-s006.xlsx-S_Table_8_1_TCGA-Unnamed_627
Caption: Supporting Table 8.1  Click here for additional data file
Genes (92): ABCB6, ABCB8, ADGRG1, ADSS1, ALAD, ANKRD28, ARL6IP1, ARPP19, AVP, B4GALT2, BOC, BTN3A2, BZW1, CACNA1E, CCL3L3, CD40, CENPQ, CLN3, COL20A1, CXCL14, CYB5A, CYP1B1, DCAF8, DPP4, DSG1, ECE1, ECRG4, EEF1D, EFNB3, EMC7, EPHB4, ETV4, EVC2, FAM162A, FAM20C, FBXO7, FRG1, FZR1, G2E3, GPAA1, GUK1, HAUS5, HNRNPF, IFI16, IL23A, ILK, KBTBD2, KNOP1, LDOC1, LEKR1, LMNB1, MAL2, MTHFD2, MYB, MYL6, MYO1G, NBEAL1, NDE1, NFIL3, NOP16, NSMCE3, NUSAP1, ONECUT1, OSBPL3, P4HA3, PEX11A, PIK3CG, PKP4, PNPLA6, POLG2, POU4F2, PRKD3, RAP1GAP, ROCK2, SACS, SCNN1A, SERPINB1, SLC19A1, SLC30A10, SLC44A4, SLC6A2, SPRR1A, ST14, SULT1A1, TIPE2, TOM1, TRAPPC3, TRPC7, UBE2N, UFSP2, USF1, ZMYM4

Column: ADVS-8-2101458-s006.xlsx-S_Table_8_1_TCGA-Unnamed_628
Caption: Supporting Table 8.1  Click here for additional data file
Genes (90): ABTB2, ADAP1, AGBL3, ANKRD63, ARL6IP6, ARMC6, ATXN10, AURKAIP1, CACNA1E, CKAP2, COPS5, CTAG2, CUL4A, DESI2, DOCK8, EAF2, FAS, FGFR1OP2, FHIP2A, GBP2, GDF15, GREB1, GRN, HES1, HIPK1, IL24, INPP5K, INTS11, IRF9, ISCU, KCNAB1, KRABD3, LGALS3, LGALS3BP, LGALS4, LGALS9, LSM3, MCCC2, MSH2, MYCN, NCSTN, ODAM, P4HTM, PARP1, PARPBP, PAX7, PCSK1N, PDE8A, PIK3R1, PLIN2, PMS1, PRMT3, PSPH, PTAFR, RACGAP1, RAD1, RAP1B, RASSF1, REG1B, SAC3D1, SAMHD1, SEC24B, SERBP1, SIGIRR, SLBP, SLC11A1, SLC12A6, SLC12A8, SLC38A10, SMIM7, SMPD4, SRP72, TLCD3B, TLK1, TMEM131L, TRAIP, TSPYL5, TSR2, TTC7B, TYMS, USB1, USP20, VEGFA, WNK4, ZDHHC15, ZIC2, ZNF395, ZNF639, ZNF669, ZNF780A

Column: ADVS-8-2101458-s006.xlsx-S_Table_8_1_TCGA-Unnamed_629
Caption: Supporting Table 8.1  Click here for additional data file
Genes (89): AK2, ALG1, AP4M1, ARPC2, ATOSA, BAG5, BCL2, C14orf132, C18orf54, C5orf22, CACNA1E, CEACAM1, CGB7, CHODL, CPE, CREBRF, CX3CL1, CXCL8, DACH1, DHX15, DIDO1, DIXDC1, DKK2, DNAJB4, DPYD, EIF4B, ENTPD8, FGGY, FRMD6, GAPDH, GDF5, GNA13, GPC2, GPX8, HLCS, HPCAL4, ICAM4, IL25, JAG1, KLF9, KRT19, LITAF, MAD1L1, MOSPD1, MPO, MYBL1, NFATC1, NUBPL, OBI1, ORC5, PAMR1, PHF20, PIK3CD, PIK3R2, PIM1, PODXL, PPP1R14D, PRMT1, PTGDR, RAB43, RABEP1, RAD51, RBPMS, RNF38, RPL7, SASH3, SEC61A1, SELENBP1, SLC43A3, SLIT2, SMAD7, SNRPA, SYK, TAF2, TAP1, TDRD9, TMEM109, TNFRSF11B, TPP2, TRAK1, TSEN15, TTC39A, TULP4, TXNIP, UBE2V2, USP37, VAT1, WDR46, WTAP

Column: ADVS-8-2101458-s006.xlsx-S_Table_8_1_TCGA-Unnamed_630
Caption: Supporting Table 8.1  Click here for additional data file
Genes (92): ALKBH4, ATAD1, ATAD2B, BANP, BLZF1, C1orf87, C5orf22, CAP2, CBLN1, CCN2, CHCHD3, CNOT1, COPS8, CRABP1, CREB1, CREG1, CUZD1, DNMT3B, EEIG1, EGR3, ENO3, EPB42, EPS8, EXOC5, EZH2, FEZ1, FGFR2, FJX1, FOSL1, GDF15, GNB1, GPIHBP1, H2AC14, HLA-DOA, HMGB3, HOXD4, IL26, KATNIP, KDELR1, KIF14, LENG1, LEPROT, MINDY2, MTHFD2, MYO9A, NAA20, NDUFS6, NOTCH4, OGG1, OSR2, PAPPA, PAX8, PCDHA12, PDE6D, PLA2G4A, PLCG1, PLEK, PLXND1, POLR1G, PPP1CB, PPP1R8, PRAP1, PRMT1, PTBP3, PTGER1, QDPR, RAB5A, RAI14, REL, RIMS3, RSPO2, SCMH1, SDF2L1, SGO2, SLC22A3, SLC30A9, SLX9, SMARCD1, SNRK, SRP68, ST3GAL6, STK24, SYAP1, TBL1XR1, TMEM35A, TPST2, UBE2U, UBE2V1, UCK2, YIPF6, ZACN, ZBED3

Column: ADVS-8-2101458-s006.xlsx-S_Table_8_1_TCGA-Unnamed_631
Caption: Supporting Table 8.1  Click here for additional data file
Genes (89): ANKRD27, APOBEC3B, APTX, ARID3B, ATAD5, ATRAID, BARHL1, BBLN, BEX2, BSDC1, CA8, CAMK2N1, CASP10, CCL20, CD99, CES1, CGGBP1, CHUK, CTCF, CTSF, DDIT4, DDX49, EIF3H, ELOVL2, EPB41, ESYT2, FCGR2A, FCHO2, FGFR3, FUT8, GABBR1, GALNT1, GORAB, GTPBP1, H2AZ2, HBEGF, HCN4, HYOU1, IGF2BP2, IL3, KIF20A, KRT38, LRIG1, LYSMD3, MAOB, MDFIC, MRPS27, MRPS30, NABP1, NDE1, NECAP1, NFKBIL1, NUP133, PAPPA2, PCOLCE2, PDLIM5, PDPN, PDX1, PEX19, PIGX, PILRB, PLCB2, PLOD2, POU4F1, PPARGC1B, PPFIA4, PPP1R27, PROSER1, PSAT1, PTGER2, RDH12, RELA, SAXO6, SEMA3C, SMARCA2, SP110, SSNA1, SSX2IP, STK4, TARS2, TBL1XR1, TCF3, TMEM177, TNFRSF1B, TOMM22, TRIM24, USP34, ZC3H13, ZSCAN29

Column: ADVS-8-2101458-s006.xlsx-S_Table_8_1_TCGA-Unnamed_632
Caption: Supporting Table 8.1  Click here for additional data file
Genes (90): ADRA2A, AKAP12, ARHGAP5, ASTE1, ATP13A2, ATP8A1, BCAP31, BCL2L1, C8B, CADPS, CES5A, CFHR3, CHCHD6, CHMP5, COX7A2, CPQ, CYP26B1, DBN1, DCAF11, DDIAS, EEF1B2, EID1, EIF1AX, FBXW4, FGFBP1, FN3KRP, FOXN3, GCH1, GLB1L2, GRB14, GTF2H2, HBEGF, HCN3, HPGD, IKBKB, IL17D, IL17RE, IL34, IPO7, KIF11, KRT36, MAP3K8, MARK2, MCRS1, MIA2, MIMS1, MMD2, MRPL13, MYBL1, MYEF2, NCBP1, NEK6, NFIC, NKX6-1, NPC1, NUBP1, NUS1, NXPH4, OSGIN1, PCSK5, PFKFB3, PIK3CG, PKP4, PLCB3, PLCB4, PRDX1, PRKAG1, PROSER1, PTGER3, RPS6KA3, SCMH1, SEPHS2, SLC22A3, SLC27A2, SNRPB2, SYT6, TAF4, THBD, TIMM21, TLK1, TMEM126A, TMX3, TOR1AIP2, TSPYL1, TXLNG, VAMP1, VIRMA, ZFP36L1, ZNF587, ZNF680

Column: ADVS-8-2101458-s006.xlsx-S_Table_8_1_TCGA-Unnamed_633
Caption: Supporting Table 8.1  Click here for additional data file
Genes (88): ACTG2, ADAMTS4, AGFG1, APBA3, BAMBI, BCL6, BMP3, CCDC91, CCNG1, CCT8, CD247, CHN2, CNGB1, CYBRD1, DSC3, DUSP4, DUSP9, EEF1AKMT1, ELOVL5, EML1, EPC1, FAM241A, FBXO8, FBXW5, FGF9, FOXK2, FZD9, GHDC, GRAP2, H1-1, HES6, HMCES, IL4, ISOC1, ITGBL1, KIRREL1, KLHL42, KRT12, KRT34, MCCC1, MCM10, MFSD6, MRPS34, MYBL1, MYL4, MYO5A, NEURL3, NXPH4, PCSK6, PFDN6, PIK3AP1, PIMREG, PLAAT4, PLCB4, PLK4, POLD4, PSMC3IP, PTGER4, PTPN12, PYY, RAB6A, RALY, RANBP1, RASSF4, RGS7, RNASEL, ROR1, RPL7A, RPP40, RRAS2, SAMD9L, SCAMP1, SECISBP2L, SLC7A8, SNRPA1, SPINK13, STC1, STS, SV2B, SYNJ1, TBX2, THSD7A, TMEM106C, TRAP1, TSEN54, WAC, WDR6, WNT5B

Column: ADVS-8-2101458-s006.xlsx-S_Table_8_1_TCGA-Unnamed_634
Caption: Supporting Table 8.1  Click here for additional data file
Genes (89): ABCE1, ABT1, ACHE, ACSL5, AP2M1, ARF3, ARHGAP30, ARHGEF10, ASL, BCL2, BMX, BTG2, C11orf96, C5AR2, CCND1, CDC23, CDH8, CDV3, CLCF1, CLEC4G, DDN, DTX2, DYNLL1, EIF3L, EVPL, FAF1, FGL2, FXN, FZD7, GANC, GCAT, GDAP2, GJA1, GNPDA1, GRINA, GTSE1, HNRNPH1, HOXB9, HS3ST2, IL5, IL6R, IMP3, INSIG2, KCTD20, KIF1B, LYSMD2, MACROH2A1, MRPL48, MYH6, NELL2, NEMP2, NMU, NUDT11, OTUB2, PAK6, PDLIM3, PHF21B, PI3, PIK3C3, PLA2G6, POU3F4, PPP1R2, PRKRIP1, PRRC2A, PSTPIP2, PTGFR, PTPRA, RCN2, RGL2, RND3, RNF4, S1PR5, SASS6, SLC20A1, SLC29A1, SLC44A4, SMYD2, SRGN, STK39, STMN1, STXBP4, SYTL3, TBK1, TMEM267, TRIM23, UBE3A, USP1, VPS13B, VSX1

Column: ADVS-8-2101458-s006.xlsx-S_Table_8_1_TCGA-Unnamed_635
Caption: Supporting Table 8.1  Click here for additional data file
Genes (90): AARS1, ABI3, ACSL3, ARL5A, ATP8B1, AZI2, BCL2L10, BTN2A1, C11orf71, CCDC50, CD44, CD47, CEACAM6, CENPW, CHEK1, COBLL1, COMMD3, CPNE2, CRAT, CYP2U1, DDX10, DEGS1, DEPDC1B, DGCR2, DHCR24, DONSON, EAF1, ENY2, FGF5, G3BP1, GCNT3, GNG11, GPR158, GSTM5, HECTD4, HOXA10, IDS, IL12B, IL6, KDELR2, KEAP1, KITLG, KIZ, KLF10, LRPAP1, MAT2B, MND1, NAMPT, NASP, NFAT5, NHLRC3, NUMBL, PDE4DIP, PLAT, PLAU, PLEK, PLXNB1, PNCK, PSD4, PSMD12, PTGIR, RABAC1, RABGGTB, RELL1, RNF144A, RNF6, ROR1, RPS6KC1, S100A10, SCN1A, SGSM2, SIX2, SLC25A6, SLC36A1, SNRNP70, SOCS3, SOD1, SOX5, SPNS2, STAG1, STK32B, TAP1, TMPO, TNPO1, TPPP3, TRIM9, TSC22D1, TULP3, ZIC2, ZNF703

Column: ADVS-8-2101458-s006.xlsx-S_Table_8_1_TCGA-Unnamed_636
Caption: Supporting Table 8.1  Click here for additional data file
Genes (91): ADPRM, ADSL, ANAPC13, ANKFY1, ANKRD35, AP5S1, ARL2BP, ATOSA, BHLHE41, C1QTNF5, CALD1, CCDC88C, CDK18, CEP128, CIAPIN1, COL5A2, CPLANE1, CUL4A, DCAF13, DCLK1, DEFB1, DEFB135, DENND11, DNAAF1, DNAJB2, EIF2S2, ETAA1, FOXF2, FOXK1, FPR2, GAREM1, GFOD2, GIMAP4, GLIPR2, GNG11, GOT2, GPN3, HEATR6, HK2, HLA-DPB1, HLA-F, HNRNPC, HNRNPM, IL7, ITCH, JDP2, KATNA1, KCNJ15, KITLG, LAMA4, LEPR, LIN37, LOX, LRRC14, MARCKS, MZT1, NEFM, NXT1, P4HA1, PALS1, PDCD2, PIAS3, PLAU, PMCH, PMVK, PNPT1, POLE3, POLR2E, POLR2K, PPIL4, PPP3CA, PRKRA, PSAP, PSIP1, PSTPIP2, PTH, RAD23B, RIF1, RNASET2, SCP2, STAR, STMN3, TAF6, TAPBPL, TIMM10, TOP3A, VIPR2, XPO1, YWHAG, ZCCHC17, ZXDC

Column: ADVS-8-2101458-s006.xlsx-S_Table_8_1_TCGA-Unnamed_637
Caption: Supporting Table 8.1  Click here for additional data file
Genes (88): ACTL6A, ACTR10, ADGRG6, AGPAT1, ANGPTL4, APLP2, ATM, BAG2, C6orf120, CASP1, CCPG1, CDKAL1, CENPT, CHST4, CKB, CNNM2, CNOT4, CNOT8, DEFB136, DIAPH3, DIPK1A, DYRK1A, EI24, FASLG, FCRL1, FUBP1, GCNT3, GPRC5B, GRAMD4, GSPT1, H2AC16, HARS2, HMBS, HMGCR, HNRNPD, HSPE1, IL9, INIP, IREB2, KANSL1, KCTD4, KIF13B, LAT, MBD3, MELTF, MGAT2, MMP20, MPHOSPH10, MYO6, MZT1, NFYA, NOTCH2, PBDC1, PCBD1, PCK2, PDLIM2, PEX13, PINK1, PITX2, PLG, PNOC, POLRMT, POU4F3, PRIM2, PRTG, PSMB9, PTHLH, RAB8B, REEP1, ROBO4, RRP1, RTL6, SCPEP1, SEMA5B, SKP1, SNIP1, SYT3, TCEAL8, TIMM8A, TMEM134, TTYH3, TUBB4A, TWF1, UCHL1, UNC5D, USP42, UTP18, ZNF18

Column: ADVS-8-2101458-s006.xlsx-S_Table_8_1_TCGA-Unnamed_638
Caption: Supporting Table 8.1  Click here for additional data file
Genes (89): AP1S1, AP1S2, ASCC3, ATP10A, BMPER, CALHM5, CANX, CBX5, CCDC34, CD163, CD40, CDC123, CENPW, CGREF1, CHD5, CKS2, COL27A1, COPG2, COPS3, CORO1B, CRYGA, DEFB134, DLG1, E2F2, EIF4E2, ENTPD4, EXT1, FAM216A, FKBP2, GATB, GML, GPRC5C, H3-3B, HBS1L, HDHD5, HOXC13, HTT, ICAM5, IFI27, INHA, ISCA2, KLF9, KLHL6, LAMTOR5, LILRB4, LIPA, LRRC8A, LSM10, MAP3K2, MRM3, MTO1, MYBL2, NECAP1, NRAS, P2RY13, PAX3, PDGFA, PLEKHJ1, PLOD1, PMEPA1, PNN, POLDIP3, POLR2H, PPARG, PPP3CC, PSG9, PTH1R, PTPN12, RALGPS1, RASGEF1B, RNASEL, SAR1B, SCNN1B, SLC12A4, SLC43A1, SNAPC5, SPG21, SRI, SRSF5, TGM5, TMEM232, TMEM45B, TNFSF10, TRIM41, VLDLR, VOPP1, VTI1A, WDR17, ZBED5
